Paper: PMC5359078
Source: Rummagene, which extracts columns of genes from supplementary tables. Genes are given as human symbols even where the study used another organism, and not in the table's order.

Column: NIHMS840056-supplement-supp_table2.xlsx-Sheet1-Supplementary_Table_2_Ancestral_Z_genes_and_associated_statistics; NIHMS840056-supplement-supp_table3.xlsx-Sheet1-Supplementary_Table_3_Ancestral_ZW_pairs_from_all_14_species
Caption: amniote autosomes that became the chicken Z and W sex chromosomes (Table 1 and **Supplementary Table 2**)
Genes (705): AAK1, ABCA1, ABHD17B, ACAA2, ACER2, ACO1, ACOT12, ADAMTS12, ADAMTS19, ADAMTS6, ADAMTSL1, ADCY10, ADGRV1, AGGF1, AGTPBP1, AGXT2, AK3, ALDH1A1, ALDH7A1, ALDOB, ALPK2, AMACR, ANKDD1B, ANKRA2, ANKRD13C, ANKRD18B, ANKRD31, ANKRD34B, ANKRD55, ANXA1, AOPEP, AP3B1, AP3S1, APBA1, APC, APH1A, APTX, AQP3, ARB2A, ARHGAP32, ARHGEF28, ARHGEF39, ARID3C, ARK2C, ARK2N, ARL15, ARRDC3, ARSB, ARSK, ATG10, ATG12, ATOSB, ATP5F1A, ATP5ME, ATP8B1, AUH, B4GALT1, BAG1, BDP1, BHMT2, BNC2, BRD10, BRIX1, BTF3, C18orf32, C18orf54, C1QTNF3, C5orf34, C5orf63, C6, C7, C9, C9orf72, C9orf85, CA9, CAAP1, CAMK4, CAPSL, CARNMT1, CARTPT, CAST, CCBE1, CCDC112, CCDC125, CCDC152, CCDC171, CCDC180, CCDC68, CCDC81, CCIN, CCL19, CCL21, CCNH, CCNO, CD180, CD274, CDC14B, CDC20B, CDC37L1, CDC42SE2, CDK7, CDKN2B, CDO1, CELF4, CEMIP2, CENPH, CENPK, CEP120, CEP78, CER1, CERT1, CETN3, CFAP53, CFC1B, CHD1, CHMP5, CHRNB3, CHST14, CHSY3, CKMT2, CKS2, CLTA, CMYA5, CNTFR, CNTLN, CNTNAP4, COMMD10, CORO2A, COX7C, CPLANE1, CPLX1, CPLX4, CREB3, CRHBP, CTIF, CTSL, CTXN3, CWC27, CXXC1, DAB2, DAPK1, DCAF10, DCAF12, DCC, DCP2, DCTN3, DDX4, DENND4C, DEPDC1B, DGKQ, DHFR, DHX29, DIMT1, DIRAS2, DMGDH, DMRT1, DMRT2, DMRT3, DMXL1, DNAI1, DNAJA1, DNAJB5, DNAJC21, DNAJC25, DOCK8, DTWD2, DYM, DYNAP, ECPAS, EDIL3, EFNA5, EGFLAM, ELAC1, ELAVL2, ELL2, ELOVL7, ELP1, EMB, ENC1, ENTREP1, EPB41L4A, EPG5, EQTN, ERAP1, ERAP2, ERBIN, ERCC6L2, ERCC8, ERMP1, ESM1, F2R, F2RL1, F2RL2, FAM151B, FAM169A, FAM174A, FAM219A, FAM81B, FANCC, FANCG, FBN2, FBP1, FBP2, FBXL17, FBXO10, FBXO4, FCHO2, FECH, FEM1C, FER, FGF10, FHOD3, FKTN, FNTA, FOCAD, FOXB2, FOXD1, FOXE1, FREM1, FRMD3, FRMPD1, FSD1L, FST, FXN, FYB1, GADD45G, GAK, GALT, GAS1, GBA2, GCFC2, GCNT1, GCNT4, GDA, GDNF, GFM2, GHR, GIN1, GKAP1, GLDC, GLIPR2, GLIS3, GLRX, GNA14, GNAQ, GNE, GOLM1, GOLPH3, GPBP1, GPR150, GPX8, GRAMD2B, GRHPR, GRIN3A, GRP, GTF2H2, GZMA, GZMK, HABP4, HACD4, HAPLN1, HAUS1, HAUS6, HCN1, HDHD2, HEMGN, HEXB, HINT1, HINT2, HMGCR, HMGCS1, HNRNPK, HOMER1, HOOK3, HSD17B3, HSD17B4, HSDL2, HSPB3, HTR1A, IDNK, IDUA, IER3IP1, IFNB1, IFNE, IFNW1, IFT74, IL11RA, IL31RA, IL6ST, IL7R, INIP, IPO11, IQGAP2, ISCA1, ISL1, ISOC1, ITGA1, ITGA2, JAK2, JMY, KANK1, KATNAL2, KCMF1, KCNN2, KCNV2, KDM4C, KGD4, KIAA0825, KIAA1328, KIAA1958, KIF24, KIF27, KIF2A, KLF4, KLF9, LHFPL2, LIFR, LINGO2, LIPG, LIX1, LMAN1, LMBRD2, LMNB1, LNPEP, LOX, LOXHD1, LPAR1, LPL, LRRC19, LURAP1L, LYRM7, LYSMD3, MACIR, MALT1, MAMDC2, MAN2A1, MAP1B, MAP3K1, MAPK4, MARCHF3, MARVELD2, MAST4, MBD1, MBD2, MBLAC2, MCC, MCCC2, MCTP1, ME2, MED18, MEF2C, MEGF10, MELK, MEX3C, MIER3, MINAR2, MLANA, MLLT3, MOB3B, MOCS2, MPDZ, MRO, MROH2B, MRPL17, MRPL19, MRPL50, MRPS27, MRPS30, MSH3, MSMP, MTAP, MTMR12, MTREX, MTX3, MUSK, MYO5B, MYORG, NAA35, NADK2, NAIP, NANS, NARS1, NCBP1, NDUFAF2, NDUFB6, NDUFS4, NEDD4L, NFIB, NFIL3, NFX1, NIM1K, NIPBL, NIPSNAP3A, NLN, NMRK1, NNT, NOL6, NPR2, NPR3, NR2F1, NREP, NRG1, NSA2, NTRK2, NUDT12, NUDT2, NUP155, NXNL2, OCLN, OCRL, OMD, ONECUT2, OR13J1, OSMR, OSTF1, OTP, OXCT1, PAIP1, PALM2AKAP2, PAM, PARP8, PAX5, PCGF3, PCSK1, PCSK5, PDE4D, PDE6B, PDE8B, PDZD2, PELO, PGAP4, PGGT1B, PGM5, PHAX, PHF7, PIAS2, PIGG, PIGO, PIK3C3, PIK3R1, PIP5K1B, PJA2, PLAA, PLCXD3, PLGRKT, PLIN2, PLK2, PLPP1, POC5, POFUT3, POLI, POLK, POLR1E, POLR3G, PPIC, PPIP5K2, PPWD1, PRDM6, PRKAA1, PRKACG, PRLR, PRR16, PRRC1, PRSS3, PRUNE2, PRXL2C, PSAT1, PSD3, PSIP1, PSTPIP2, PTAR1, PTBP3, PTCD2, PTCH1, PTGER4, PTGR1, PTPRD, PUM3, QNG1, RAB27B, RAB3C, RAD1, RAD17, RAD23B, RAI14, RANBP3L, RASA1, RASEF, RASGRF2, RAX, RBP4, RCL1, RECK, REEP5, RFESD, RFK, RFX3, RGMB, RGP1, RGS7BP, RHOBTB3, RIC1, RICTOR, RIGI, RIMOC1, RIOK2, RIT2, RLN3, RMI1, RNF170, RNF180, RNF20, RNF38, ROR2, RORB, RPL17, RPL37, RPP25L, RPS23, RPS6, RUSC2, RXFP3, S100Z, S1PR3, SAXO1, SCAMP1, SEC11C, SECISBP2, SELENOP, SEMA4D, SEMA6A, SERF1A, SERINC5, SETBP1, SETD9, SGTB, SH3GL2, SHB, SHC3, SHISAL2B, SHOC1, SIGLEC15, SIGMAR1, SKA1, SKIC3, SKOR2, SKP2, SLC12A2, SLC14A1, SLC1A1, SLC1A3, SLC24A2, SLC25A46, SLC25A51, SLC26A1, SLC27A6, SLC28A3, SLC30A5, SLC35D2, SLC38A9, SLC44A1, SLC45A2, SLC46A2, SLC49A3, SLC71A2, SLCO4C1, SLCO6A1, SLF1, SMAD2, SMAD4, SMAD7, SMARCA2, SMC2, SMC5, SMIM15, SMU1, SNAPC3, SNCAIP, SNX18, SNX2, SNX24, SNX30, SPAG8, SPATA6L, SPEF2, SPIN1, SPINK4, SPMIP10, SPMIP6, SPTLC1, SREK1, SREK1IP1, SRFBP1, SRP19, SSBP2, ST8SIA3, ST8SIA4, ST8SIA5, STARD4, STARD6, STOML2, SUB1, SUSD1, SV2C, SVEP1, SYK, SYT4, TAF1C, TAF1L, TAF9, TAL2, TARS1, TBC1D2, TBCA, TCF4, TDRD7, TEK, TENT2, TESK1, THAP1, THBS4, TICAM2, TJP2, TLE1, TLE4, TLN1, TMC1, TMED7, TMEM161B, TMEM167A, TMEM171, TMEM174, TMEM175, TMEM215, TMEM232, TMEM252, TMEM267, TMEM38B, TMEM8B, TMOD1, TNFAIP8, TNPO1, TOMM5, TOPORS, TPGS2, TPM2, TPPP2, TRABD2A, TRAPPC13, TRIM14, TRIM23, TRIM36, TRMO, TRMT10B, TRPM3, TRPM6, TSTD2, TTC23L, TTC33, TTC39B, TUSC1, TUT7, TXNDC2, TXNL1, TYRP1, UBAP1, UBAP2, UBE2R2, UBQLN1, UGCG, UGT3A1, UGT3A2, UHRF2, UNC13B, UTP15, VCAN, VCP, VLDLR, VPS13A, WDR36, WDR41, WDR7, WDR70, XPA, XRCC4, YTHDC2, ZBTB35, ZBTB5, ZBTB7C, ZCCHC7, ZCCHC9, ZDHHC21, ZFAND5, ZFR, ZFYVE16, ZNF169, ZNF189, ZNF366, ZNF367, ZNF462, ZNF474, ZNF532, ZNF608, ZNG1A, ZSWIM6

Column: NIHMS840056-supplement-supp_table2.xlsx-Sheet1-Unnamed_7
Caption: amniote autosomes that became the chicken Z and W sex chromosomes (Table 1 and **Supplementary Table 2**)
Genes (710): AAK1, ABCA1, ABHD17B, ACAA2, ACER2, ACO1, ACOT12, ADAMTS12, ADAMTS19, ADAMTS6, ADAMTSL1, ADCY10, ADGRV1, AGGF1, AGTPBP1, AGXT2, AK3, AK6, ALDH1A1, ALDH7A1, ALDOB, ALPK2, AMACR, ANKDD1B, ANKRA2, ANKRD31, ANKRD34B, ANKRD55, ANXA1, AOPEP, AP3B1, AP3S1, APBA1, APC, APH1A, APTX, AQP3, AQP7, ARB2A, ARHGAP32, ARHGEF28, ARHGEF39, ARID3C, ARK2C, ARK2N, ARL15, ARRDC3, ARSB, ARSK, ATG10, ATG12, ATOSB, ATP5F1A, ATP5ME, ATP8B1, AUH, B4GALT1, BAG1, BDP1, BHMT2, BNC2, BRD10, BRIX1, BTF3, C18orf32, C18orf54, C1QTNF3, C5orf34, C5orf63, C6, C7, C9, C9orf40, C9orf72, C9orf85, CA9, CAAP1, CAMK4, CAPSL, CARNMT1, CARTPT, CAST, CCBE1, CCDC112, CCDC125, CCDC152, CCDC171, CCDC180, CCDC68, CCDC81, CCIN, CCL19, CCL21, CCNH, CCNO, CD180, CD72, CDC14B, CDC20B, CDC37L1, CDC42SE2, CDK7, CDKN2B, CDO1, CELF4, CEMIP2, CENPH, CENPK, CEP120, CEP78, CER1, CERT1, CETN3, CFAP53, CFC1B, CHD1, CHMP5, CHRNB3, CHSY3, CKMT2, CKS2, CLTA, CMYA5, CNTFR, CNTLN, CNTNAP4, COMMD10, CORO2A, COX7C, CPLANE1, CPLX1, CPLX4, CREB3, CRHBP, CTIF, CTSL, CTXN3, CWC27, CXXC1, DAB2, DAPK1, DCAF10, DCAF12, DCC, DCP2, DCTN3, DDX4, DENND4C, DEPDC1B, DGKQ, DHFR, DHX29, DIMT1, DIRAS2, DMGDH, DMRT1, DMRT2, DMRT3, DMXL1, DNAI1, DNAJA1, DNAJB5, DNAJC21, DNAJC25, DOCK8, DTWD2, DYM, DYNAP, ECPAS, EDIL3, EFNA5, EGFLAM, ELAC1, ELAVL2, ELL2, ELOVL7, ELP1, EMB, ENC1, ENTREP1, EPB41L4A, EPG5, EQTN, ERAP1, ERAP2, ERBIN, ERCC6L2, ERCC8, ERMP1, ESM1, F2R, F2RL1, F2RL2, FAM151B, FAM169A, FAM174A, FAM219A, FAM81B, FANCC, FANCG, FBN2, FBP1, FBP2, FBXL17, FBXO10, FBXO4, FCHO2, FECH, FEM1C, FER, FGF10, FHOD3, FKTN, FNTA, FOCAD, FOXB2, FOXD4L6, FOXE1, FREM1, FRMD3, FRMPD1, FSD1L, FST, FXN, FYB1, GADD45G, GAK, GALT, GAS1, GBA2, GCFC2, GCNT1, GCNT4, GDA, GDNF, GFM2, GHR, GIN1, GKAP1, GLDC, GLIPR2, GLIS3, GLRX, GNA14, GNAQ, GNE, GOLM1, GOLPH3, GPBP1, GPR150, GPX8, GRAMD2B, GRHPR, GRIN3A, GRP, GTF2H2, GZMA, GZMK, HABP4, HACD4, HAPLN1, HAUS1, HAUS6, HCN1, HDHD2, HEMGN, HEXB, HINT1, HINT2, HMGCR, HMGCS1, HNRNPK, HOMER1, HOOK3, HSD17B3, HSD17B4, HSDL2, HSPB3, HTR1A, IDNK, IDUA, IER3IP1, IFNA1, IFNB1, IFNE, IFNW1, IFT74, IL11RA, IL31RA, IL6ST, IL7R, INIP, IPO11, IQGAP2, ISCA1, ISL1, ISOC1, ITGA1, ITGA2, JAK2, JMY, KANK1, KATNAL2, KCMF1, KCNN2, KCNV2, KDM4C, KGD4, KIAA0825, KIAA1328, KIAA1958, KIF24, KIF27, KIF2A, KLF4, KLF9, LHFPL2, LIFR, LINGO2, LIPG, LIX1, LMAN1, LMBRD2, LMNB1, LNPEP, LOX, LOXHD1, LPAR1, LPL, LRRC19, LURAP1L, LVRN, LYRM7, LYSMD3, MACIR, MALT1, MAMDC2, MAN2A1, MAP1B, MAP3K1, MAPK4, MARCHF3, MARVELD2, MAST4, MBD1, MBD2, MBLAC2, MCC, MCCC2, MCTP1, ME2, MED18, MEF2C, MEGF10, MELK, MEX3C, MIER3, MINAR2, MLANA, MLLT3, MOB3B, MOCS2, MPDZ, MRO, MROH2B, MRPL17, MRPL19, MRPL50, MRPS27, MRPS30, MSH3, MSMP, MTAP, MTMR12, MTREX, MTX3, MUSK, MYO5B, MYORG, NAA35, NADK2, NAIP, NANS, NARS1, NCBP1, NDUFAF2, NDUFB6, NDUFS4, NEDD4L, NFIB, NFIL3, NFX1, NIM1K, NIPBL, NIPSNAP3B, NLN, NMRK1, NNT, NOL6, NPR2, NPR3, NR2F1, NREP, NRG1, NSA2, NTRK2, NUDT12, NUDT2, NUP155, NXNL2, OCLN, OMD, ONECUT2, OR13J1, OSMR, OSTF1, OTP, OXCT1, PAIP1, PALM2AKAP2, PAM, PARP8, PAX5, PCGF3, PCSK1, PCSK5, PDCD1LG2, PDE4D, PDE6B, PDE8B, PDZD2, PELO, PGAP4, PGGT1B, PGM5, PHAX, PHF24, PHF7, PIAS2, PIGG, PIGO, PIK3C3, PIK3R1, PIP5K1B, PJA2, PLAA, PLCXD3, PLGRKT, PLIN2, PLK2, PLPP1, PLPPR1, POC5, POFUT3, POLI, POLK, POLR1E, POLR3G, PPIC, PPIP5K2, PPWD1, PRDM6, PRKAA1, PRKACG, PRLR, PRR16, PRRC1, PRSS3, PRUNE2, PRXL2C, PSAT1, PSD3, PSIP1, PSTPIP2, PTAR1, PTBP3, PTCD2, PTCH1, PTGER4, PTGR1, PTPRD, PUM3, QNG1, RAB27B, RAB3C, RAD1, RAD17, RAD23B, RAI14, RANBP3L, RASA1, RASEF, RASGRF2, RAX, RBP4, RCL1, RECK, REEP5, RFESD, RFK, RFX3, RGMB, RGP1, RGS7BP, RHOBTB3, RIC1, RICTOR, RIGI, RIMOC1, RIOK2, RIT2, RLN3, RMI1, RNF170, RNF180, RNF20, RNF38, ROR2, RORB, RPL17, RPL37, RPP25L, RPS23, RPS6, RUSC2, RXFP3, S100Z, S1PR3, SAXO1, SCAMP1, SEC11C, SECISBP2, SELENOP, SEMA4D, SEMA6A, SERF1B, SERINC5, SETBP1, SETD9, SGTB, SH3GL2, SHB, SHC3, SHISAL2B, SHLD3, SHOC1, SIGLEC15, SIGMAR1, SKA1, SKIC3, SKOR2, SKP2, SLC12A2, SLC14A1, SLC1A1, SLC1A3, SLC24A2, SLC25A46, SLC25A51, SLC26A1, SLC27A6, SLC28A3, SLC30A5, SLC35D2, SLC38A9, SLC44A1, SLC45A2, SLC46A2, SLC49A3, SLC71A2, SLCO4C1, SLCO6A1, SLF1, SMAD2, SMAD4, SMAD7, SMARCA2, SMC2, SMC5, SMIM15, SMN2, SMU1, SNAPC3, SNCAIP, SNX18, SNX2, SNX24, SNX30, SPAG8, SPATA6L, SPEF2, SPIN1, SPINK4, SPMIP10, SPMIP6, SPTLC1, SREK1, SREK1IP1, SRFBP1, SRP19, SSBP2, ST8SIA3, ST8SIA4, ST8SIA5, STARD4, STARD6, STOML2, SUB1, SUSD1, SV2C, SVEP1, SYK, SYT4, TAF1C, TAF1L, TAL2, TARS1, TBC1D2, TBCA, TCF4, TDRD7, TEK, TENT2, TESK1, THAP1, THBS4, TICAM2, TJP2, TLE1, TLE4, TLN1, TMC1, TMED7, TMEM161B, TMEM167A, TMEM171, TMEM174, TMEM175, TMEM215, TMEM232, TMEM252, TMEM267, TMEM38B, TMEM8B, TMOD1, TNFAIP8, TNPO1, TOMM5, TOPORS, TPGS2, TPM2, TPPP2, TRABD2A, TRAPPC13, TRIM14, TRIM23, TRIM36, TRMO, TRMT10B, TRPM3, TRPM6, TSTD2, TTC23L, TTC33, TTC39B, TUSC1, TUT7, TXNDC2, TXNL1, TYRP1, UBAP1, UBAP2, UBE2R2, UBQLN1, UGCG, UGT3A1, UGT3A2, UHRF2, UNC13B, UTP15, VCAN, VCP, VLDLR, VPS13A, WDR36, WDR41, WDR7, WDR70, XPA, XRCC4, YTHDC2, ZBTB35, ZBTB5, ZBTB7C, ZCCHC7, ZCCHC9, ZDHHC21, ZFAND5, ZFR, ZFYVE16, ZNF169, ZNF189, ZNF366, ZNF367, ZNF462, ZNF474, ZNF532, ZNF608, ZNG1E, ZSWIM6
